Paper: PMC12190853
Source: Rummagene, which extracts columns of genes from supplementary tables. Genes are given as human symbols even where the study used another organism, and not in the table's order.

Column: brainsci-15-00570.nxml-Table_2-Purinergic_Receptor
Genes (5): P2RX4, P2RX1, P2RX2, P2RX7, P2RX3
